Paper: PMC3556652
Source: Rummagene, which extracts columns of genes from supplementary tables. Genes are given as human symbols even where the study used another organism, and not in the table's order.

Column: gm377-S12.XLS-Literature_survey-Additional_file_12_-_Literature_survey_for_29_genes_distinguishing_GNS_from_NS_lines
Caption: TAGLN and TUSC3, all of which have been implicated in other neoplasias (Additional file **12**)  Additional file 12Disease association of GNS cell-specific genes. Literature survey for the set of 29 genes found to distinguish GNS from NS cells across a panel of 22 different lines. The table details whether each gene has previously been implicated in glioma or other neoplasias, and includes references to relevant publications. Format: XLS  Click here for file
Genes (21): CD9, CEBPB, HMGA2, HOXD10, IRX2, LMO4, LYST, MAF, MAP6, MT2A, MYL9, NDN, NELL2, PDE1C, PLCH1, PTEN, SDC2, ST6GALNAC5, SULF2, SYNM, TES

Column: gm377.pdf-7-NTRK2
Genes (56): ATP1A2, CACNG8, CCND2, CXXC4, DNER, DTX4, EDA2R, FBLN2, FOXJ1, GABBR2, GPR158, GRIA1, HMGA2, IL17RD, IRX2, KALRN, KCTD12, LMO2, LMO3, LPAR6, MAF, MAP6, MBP, MMRN1, MN1, MYL9, NDN, NELL2, NPTX2, NREP, NTN1, PDZRN3, PEG3, PGAP4, PI15, PIEZO2, PLCH1, PTEN, RAB6B, RGS5, RTN1, SALL2, SDC2, SEMA6A, SIX3, SLC4A4, SLCO1C1, SLCO2A1, SLIT2, SPARCL1, ST6GALNAC5, SYNM, TAGLN, TENM2, TRAM1L1, TUSC3

Column: gm377.pdf-7-SULF2
Genes (51): ATP1A2, CCND2, CXXC4, DIPK1A, DNER, DTX4, EDA2R, FBLN2, FOXJ1, GABBR2, GPR158, GRIA1, HMGA2, IL17RD, IRX2, KALRN, KCTD12, LAMA2, LMO2, LMO3, LPAR6, MAF, MAP6, MMRN1, MN1, NDN, NELL2, NPTX2, NREP, NTN1, NTRK2, PDZRN3, PEG3, PGAP4, PI15, PIEZO2, PLCH1, PTEN, RAB6B, RGS5, RTN1, SALL2, SDC2, SEMA6A, SIX3, SLC4A4, SLIT2, SYNM, TENM2, TES, TUSC3

Column: gm377-S8.XLS-Core_DE_genes-Additional_file_8_-_Core_differentially_expressed_genes
Caption: downregulated genes, in the following referred to as 'core' differentially expressed genes (Additional file **8**)  Additional file 8Core differentially expressed genes. Table of genes with large expression changes common to the GNS cell lines G144, G166 and G179, relative to the normal NS cell lines CB541 and CB660. Format: XLS  Click here for file
Genes (92): ADD2, ATP1A2, BACE2, CA12, CACNG8, CCND2, CD74, CD9, CEBPB, CHCHD10, CTSC, CXXC4, DDIT3, DIPK1A, DNER, DTX4, EDA2R, EPDR1, FBLN2, FOXG1, FOXJ1, FUT8, GABBR2, GPR158, GRIA1, HLA-DRA, HMGA2, HOXD10, IL17RD, IRX2, KALRN, KCTD12, LAMA2, LGALS3, LMO2, LMO3, LMO4, LPAR6, LRMDA, LUM, LYST, MAF, MAN1C1, MAP6, MBP, MMP17, MMRN1, MN1, MT2A, MYL9, NDN, NELL2, NKX2-1, NNMT, NPTX2, NREP, NTN1, NTRK2, PDE1C, PDZRN3, PEG3, PGAP4, PI15, PIEZO2, PLA2G4A, PLCH1, PLS3, PMEPA1, PRSS12, PTEN, QNG1, RAB6B, RGS5, RTN1, S100A6, SALL2, SDC2, SEMA6A, SIX3, SLC4A4, SLCO1C1, SLCO2A1, SLIT2, SPARCL1, ST6GALNAC5, SULF2, SYNM, TAGLN, TENM2, TES, TRAM1L1, TUSC3

Column: gm377.nxml--Gene
Caption: as a continuous explanatory variable and computed a P-value by the score test (Table **5**)  Survival tests for 29 genes distinguishing GNS from NS linesGeneADD2CD9CEBPBDDIT3FOXG1HMGA2HOXD10IRX2LMO4LYSTMAFMAP6MT2AMYL9NDNNELL2PDE1CPLA2G4APLCH1PLS3PRSS12PTENSDC2ST6GALNAC5SULF2SYNMTAGLNTESTUSC3
Genes (16): CACNA1A, CACNA1C, CACNG7, CACNG8, CAMK1D, CPLX2, DUSP16, FGF19, ITGBL1, NFKBIZ, NR1D1, PERP, PPEF1, SNAP25, SYT1, TNFRSF14

Column: gm377.nxml--Unnamed_0
Genes (29): ADD2, CD9, CEBPB, DDIT3, FOXG1, HMGA2, HOXD10, IRX2, LMO4, LYST, MAF, MAP6, MT2A, MYL9, NDN, NELL2, PDE1C, PLA2G4A, PLCH1, PLS3, PRSS12, PTEN, SDC2, ST6GALNAC5, SULF2, SYNM, TAGLN, TES, TUSC3

Column: gm377-S5.XLS-DE_genes-Additional_file_5_-_Differentially_expressed_genes_at_10_FDR
Caption: GNS cell lines G144, G166 and G179 and the two normal NS cell lines CB**5**  Additional file 5Differentially expressed genes at 10% FDR. Table with expression values, fold-changes and P-values for the genes found to be expressed at a higher or lower average level in GNS cells compared to NS cells by Tag-seq (10% FDR). Format: XLS  Click here for file
Genes (698): ABAT, ABTB3, ACIN1, ACTA2, ACTC1, ADAMTS1, ADAMTS10, ADAMTS4, ADCYAP1R1, ADD2, ADGRL2, ADGRL4, ADGRV1, ADIRF, ADRA1B, ADRA2A, AFAP1L2, AGT, AIDA, AKR1B10, ALDH1A3, ALKAL2, AMMECR1, ANGPTL1, ANGPTL2, APLN, APOD, AQP4, ARC, ARHGAP20, ARHGEF7, ASNS, ASPN, ATAD3C, ATOH8, ATP10B, ATP1A2, ATP1B2, AZGP1, B3GNT9, B4GALNT1, BACE2, BAMBI, BATF3, BEX5, BGN, BICDL1, BID, BIRC3, BMP7, BMP8B, BMPER, BRINP2, BST2, BTC, BTG1, C10orf90, C1S, C1orf94, C2orf80, C3, C6orf15, CA12, CABP7, CACNA1A, CACNA1C, CACNG7, CACNG8, CALM1, CAMK2B, CAPN6, CBLC, CCKBR, CCL2, CCL26, CCL7, CCND2, CCNO, CCNY, CCR1, CD248, CD55, CD58, CD68, CD70, CD74, CD9, CDH13, CDH19, CDH6, CDHR1, CDKN2A, CDKN2C, CEBPB, CGREF1, CHCHD10, CHODL, CHRDL1, CILP, CITED4, CLDN10, CLDN11, CLDN3, CMPK2, CMTM5, CMTM8, CNKSR2, CNTN1, CNTN6, COL1A2, COL21A1, COL3A1, COL4A6, COL8A1, CPAMD8, CPLX2, CPNE2, CPNE5, CRB2, CREB3L1, CREBRF, CRIP2, CRYBB1, CRYBB2, CRYM, CSGALNACT1, CTLA4, CTNNA2, CTSC, CXCL1, CXCL12, CXCL14, CXCL2, CXCL3, CXCL6, CXCL8, CXXC4, CXorf38, CYB5R2, DCBLD2, DCHS1, DCN, DDAH2, DDIT3, DDIT4L, DDO, DHRS3, DIAPH2, DIPK1A, DIPK2A, DKK1, DLK1, DNER, DNM3, DOCK10, DOCK5, DPY19L1, DRAXIN, DRD2, DTX4, DUSP16, DUSP5, DYNC1I1, ECHDC2, EDA2R, EEF1A2, EEF1D, EFCAB11, EFCC1, EFEMP1, EFHD2, EFNA5, EGFR, ELMO1, ELMO2, ELMOD1, ELN, ELOVL2, EML2, ENTREP2, EPAS1, EPB41L3, EPDR1, EPHB3, ERBB4, ESRRG, ETS1, ETS2, EVA1A, EVC2, F12, F2RL1, FAM181A, FAM184B, FAM241A, FBLN2, FBN2, FBXO27, FBXO32, FCRLA, FERMT3, FEZF2, FGF19, FGFBP2, FGFR1, FMNL1, FOXG1, FOXJ1, FOXQ1, FUT8, FXYD1, FXYD3, FXYD5, FXYD7, FZD3, GABBR2, GABRA5, GABRQ, GAL, GALNT17, GALNT5, GALR1, GAS7, GBP1, GBP2, GBP3, GBP4, GBP5, GCNT1, GDF15, GDPD2, GEM, GFAP, GFPT2, GGH, GJA1, GJB2, GJC3, GLYATL2, GMPR, GNG11, GPC3, GPNMB, GPR158, GRB14, GRIA1, GRIA3, GRIK3, GRM3, GSAP, GYG2, H1-0, HAND2, HAPLN1, HEPACAM, HIF3A, HLA-A, HLA-DMA, HLA-DPA1, HLA-DPB1, HLA-DQA1, HLA-DQA2, HLA-DQB1, HLA-DRA, HLA-DRB5, HMGA2, HOMER1, HOXA1, HOXA10, HOXA4, HOXA5, HOXA7, HOXB6, HOXB7, HOXB9, HOXC10, HOXC13, HOXD10, HOXD13, HOXD3, HOXD9, HPRT1, HPSE, HRCT1, HTATIP2, HYCC1, ICAM1, ID4, IFI27, IFI30, IFI6, IFITM2, IGFBP5, IGLON5, IGSF11, IGSF3, IKBKE, IL13RA2, IL17RD, IL1B, IL1R1, IL1RAPL1, IL33, IL4I1, IL6, INHBA, INHBB, INPP5D, INSIG1, IRAK1, IRX1, IRX2, ISYNA1, ITGA4, ITGBL1, ITIH5, ITM2A, ITPRID1, JAM2, JPH1, KALRN, KANK1, KCNA2, KCNJ12, KCNK1, KCNK12, KCNMB2, KCTD12, KIAA1217, KLF6, L3MBTL4, LAMA2, LAMA4, LAMP5, LEMD1, LFNG, LGALS3, LHFPL3, LIF, LIFR, LINGO1, LMO2, LMO3, LMO4, LNX1, LOXL4, LPAR6, LRAT, LRMDA, LRP4, LRRC2, LRRC55, LRRN2, LTF, LUM, LXN, LY96, LYST, MACROD2, MAF, MAL, MALL, MAN1C1, MAP3K5, MAP6, MAP7, MAPT, MARCHF1, MARVELD3, MATN2, MBP, MEIS2, MEST, MET, MFAP2, MGLL, MIA, MICA, MICB, MID1IP1, MIPOL1, MKI67, MLC1, MLPH, MMP17, MMP7, MMRN1, MN1, MOCOS, MT1A, MT2A, MTARC2, MTTP, MX1, MXRA5, MYBL1, MYC, MYH3, MYL1, MYL9, MYO1B, NAMPT, NBL1, NCALD, NCAM1, NDE1, NDN, NEFM, NELL2, NFASC, NFATC2, NFE2L3, NFIA, NIBAN1, NID1, NKX2-1, NKX6-2, NLGN4X, NMRK1, NMU, NNAT, NNMT, NOP16, NOTCH3, NPFFR2, NPTX2, NR0B1, NR1D1, NR4A2, NRBF2, NREP, NRG1, NRN1, NRP2, NTN1, NTRK2, NXPH1, OAS1, OAS2, OAS3, OASL, OGN, OLFM1, OTOR, OTX2, OXTR, P2RX7, PARP12, PARP3, PAX8, PCDH20, PCDHB12, PCDHB3, PCDHB4, PCOLCE2, PDE1C, PDE4B, PDGFA, PDGFRA, PDGFRB, PDPN, PDZRN3, PEA15, PERP, PGAP4, PHACTR3, PHLPP1, PI15, PIGA, PITPNC1, PITX1, PKNOX2, PLA2G2A, PLA2G4A, PLAAT4, PLAC9, PLCB1, PLCH1, PLD3, PLEKHA6, PLEKHS1, PLPP2, PLS1, PLS3, PLSCR1, PMEPA1, PMP2, PNMA2, PNP, PPCS, PPEF1, PPHLN1, PPL, PPM1K, PPP1R17, PPP4R1, PRIMA1, PROCR, PRSS12, PSORS1C1, PSPH, PTCHD4, PTEN, PTGS1, PTPRD, PTPRH, PTPRR, PXDN, PYGL, QNG1, RAB11FIP1, RAB29, RAB38, RAB6B, RAD50, RADIL, RARRES1, RASGEF1C, RASGRP3, REC8, RETREG1, RGL3, RGS17, RGS20, RGS5, RHBDF2, RHOBTB3, RHPN1, RIPK4, RNASEH1, RNF175, RP9, RRAD, RRP7A, RRS1, RTL5, RTN1, RTP4, S100A6, S100B, S1PR3, SALL1, SALL2, SCN11A, SCN1B, SCN5A, SDC2, SDK2, SELENBP1, SEMA3D, SEMA4G, SEMA6A, SERPINE2, SEZ6L, SFRP1, SGCD, SH3BGR, SHC4, SHISA2, SHOX2, SHROOM3, SIX3, SIX6, SKAP2, SLC15A2, SLC16A3, SLC26A2, SLC2A5, SLC38A1, SLC38A5, SLC46A1, SLC4A11, SLC4A4, SLCO1C1, SLCO2A1, SLITRK5, SMAGP, SMOC2, SNAP25, SNCAIP, SNX10, SNX22, SOD2, SOD3, SORCS2, SORCS3, SORL1, SOX10, SOX3, SPAG4, SPARCL1, SPINK2, SPINT1, SPP1, SPRED1, SPTBN5, SQOR, SRGAP3, SRP9, SRPX, ST6GAL1, ST6GALNAC3, ST6GALNAC5, STAMBPL1, STC2, STEAP1, STEAP2, STRA6, STX3, STXBP5L, SULF1, SULF2, SYNGR1, SYNM, SYT1, SYTL4, SYTL5, TAGLN, TAPBPL, TBC1D8, TCEAL2, TCF7, TCF7L2, TCIM, TECRL, TENM2, TES, TESC, TF, TFAP2A, TFCP2, TGFA, TGM2, THBS2, THY1, TM4SF1, TMCO4, TMEM100, TMEM132D, TMEM158, TMEM176B, TMEM200B, TMEM255A, TMEM38A, TMEM71, TMSB15A, TNC, TNFAIP2, TNFAIP3, TNFAIP6, TNFRSF14, TNFSF4, TNNC2, TNNI1, TNNI2, TOX, TPM1, TPMT, TRAF1, TRAM1L1, TRIB2, TRIB3, TRIM14, TRIM47, TRIM48, TRPM8, TSHZ3, TSLP, TSPAN13, TSPAN7, TSPAN9, TSTD1, TTF2, TTN, TTYH1, TUBA4A, TUSC3, UGT8, UNC80, VAX1, VCAM1, VIPR1, VIPR2, VIT, VSNL1, XYLT1, ZEB1, ZIC2, ZIC3, ZIC4, ZIC5, ZNF281, ZNF423, ZNF454, ZNF536, ZNF710, ZNF714, ZNF747

Column: gm377-S5.XLS-DE_genes-Unnamed_2
Genes (696): ABAT, ABTB3, ACIN1, ACTA2, ACTC1, ADAMTS1, ADAMTS10, ADAMTS4, ADCYAP1R1, ADD2, ADGRE5, ADGRL2, ADGRL4, ADGRV1, ADIRF, ADRA1B, ADRA2A, AFAP1L2, AGT, AIDA, AKR1B10, ALDH1A3, ALKAL2, AMMECR1, ANGPTL1, ANGPTL2, APLN, APOD, AQP4, ARC, ARHGAP20, ARHGEF7, ASNS, ASPN, ATAD3C, ATOH8, ATP10B, ATP1A2, ATP1B2, AZGP1, B3GNT9, B4GALNT1, BACE2, BAMBI, BATF3, BEX5, BGN, BICDL1, BID, BIRC3, BMP7, BMP8B, BMPER, BRINP2, BST2, BTC, BTG1, C10orf90, C1S, C1orf94, C2orf80, C3, C6orf15, CA12, CABP7, CACNA1A, CACNA1C, CACNG7, CACNG8, CALM1, CAMK1D, CAMK2B, CAPN6, CBLC, CCKBR, CCL2, CCL26, CCL7, CCN3, CCND2, CCNO, CCNY, CCR1, CD248, CD55, CD58, CD68, CD70, CD74, CD9, CDH13, CDH19, CDH6, CDHR1, CDKN2A, CDKN2C, CEBPB, CGREF1, CHODL, CHRDL1, CILP, CITED4, CLDN10, CLDN11, CLDN3, CMPK2, CMTM5, CMTM8, CNKSR2, CNTN1, CNTN6, COL1A2, COL21A1, COL3A1, COL4A6, COL8A1, CPAMD8, CPLX2, CPNE2, CPNE5, CRB2, CREB3L1, CREBRF, CRIP2, CRYBB1, CRYBB2, CRYM, CSGALNACT1, CTLA4, CTNNA2, CTSC, CXCL1, CXCL12, CXCL14, CXCL2, CXCL3, CXCL6, CXCL8, CXXC4, CXorf38, CYB5R2, DCBLD2, DCHS1, DCN, DDAH2, DDIT3, DDIT4L, DDO, DHRS3, DIAPH2, DIPK1A, DIPK2A, DKK1, DLK1, DNER, DNM3, DOCK10, DOCK5, DPY19L1, DRAXIN, DRD2, DTX4, DUSP16, DUSP5, DYNC1I1, ECHDC2, EDA2R, EEF1A2, EEF1D, EFCAB11, EFCC1, EFEMP1, EFHD2, EFNA5, EGFR, ELMO1, ELMO2, ELMOD1, ELN, ELOVL2, EML2, ENTREP2, EPAS1, EPB41L3, EPDR1, EPHB3, ERBB4, ERICH2, ESRRG, ETS1, ETS2, EVA1A, EVC2, F12, F2RL1, FAM181A, FAM184B, FAM241A, FBLN2, FBN2, FBXO27, FBXO32, FCRLA, FERMT3, FEZF2, FGF19, FGFBP2, FGFR1, FMNL1, FOXG1, FOXJ1, FOXQ1, FUT8, FXYD3, FXYD5, FXYD7, FZD3, GABBR2, GABRA5, GAL, GALNT17, GALNT5, GALR1, GAS7, GBP1, GBP2, GBP3, GBP4, GBP5, GCNT1, GDF15, GDPD2, GEM, GFAP, GFPT2, GGH, GJA1, GJB2, GJC3, GLYATL2, GMPR, GNG11, GPAT3, GPC3, GPNMB, GPR158, GRB14, GRIA1, GRIA3, GRIK3, GRM3, GSAP, GYG2, H1-0, HAND2, HAPLN1, HEPACAM, HIF3A, HLA-A, HLA-DMA, HLA-DPA1, HLA-DPB1, HLA-DQA1, HLA-DQA2, HLA-DQB1, HLA-DRA, HLA-DRB1, HLA-DRB5, HMGA2, HOMER1, HOXA1, HOXA4, HOXA5, HOXA7, HOXB6, HOXB9, HOXC10, HOXC13, HOXD10, HOXD13, HOXD3, HOXD9, HPRT1, HPSE, HRCT1, HTATIP2, HYCC1, ICAM1, ID4, IFI27, IFI30, IFI6, IFITM2, IGFBP5, IGLON5, IGSF11, IGSF3, IL13RA2, IL17RD, IL1B, IL1R1, IL1RAPL1, IL33, IL4I1, IL6, INHBA, INHBB, INPP5D, INSIG1, INSYN2A, IRAK1, IRX1, IRX2, ISYNA1, ITGA4, ITGBL1, ITIH5, ITM2A, ITPRID1, JAM2, JPH1, KALRN, KANK1, KCNA2, KCNJ12, KCNK1, KCNK12, KCNMB2, KCTD12, KIAA1217, KLF6, L3MBTL4, LAMA2, LAMA4, LAMP5, LEMD1, LFNG, LGALS3, LHFPL3, LIF, LIFR, LINGO1, LMO2, LMO3, LMO4, LNX1, LOXL4, LPAR6, LRAT, LRATD1, LRMDA, LRP4, LRRC2, LRRC55, LRRN2, LTF, LUM, LXN, LY96, LYST, MACROD2, MAF, MAL, MALL, MAN1C1, MAP3K5, MAP6, MAP7, MAPT, MARCHF1, MARS1, MARVELD3, MATN2, MBP, MEIS2, MEST, MET, MFAP2, MGLL, MICA, MICB, MID1IP1, MIPOL1, MKI67, MLC1, MLPH, MMP17, MMP7, MMRN1, MN1, MOCOS, MT1A, MT2A, MTARC2, MTTP, MX1, MXRA5, MYBL1, MYC, MYH3, MYL1, MYL9, MYO1B, NAMPT, NCALD, NCAM1, NDE1, NDN, NEFM, NELL2, NFASC, NFATC2, NFE2L3, NFIA, NIBAN1, NID1, NKX2-1, NKX6-2, NLGN4X, NMRK1, NMU, NNAT, NNMT, NOP16, NOTCH3, NPFFR2, NPTX2, NR0B1, NR1D1, NR4A2, NRBF2, NREP, NRG1, NRN1, NRP2, NTN1, NTRK2, NXPH1, OAS1, OAS2, OAS3, OASL, OGN, OLFM1, OTOR, OTX2, OXTR, P2RX7, PARP12, PARP3, PAX8, PCDHB12, PCDHB3, PCDHB4, PCOLCE2, PDE1C, PDE4B, PDGFA, PDGFRA, PDGFRB, PDPN, PDZRN3, PEA15, PERP, PGAP4, PHACTR3, PHLPP1, PI15, PIGA, PITPNC1, PITX1, PKNOX2, PLA2G2A, PLA2G4A, PLAAT4, PLAC9, PLCB1, PLCH1, PLD3, PLEKHA6, PLEKHS1, PLPP2, PLS1, PLS3, PLSCR1, PMEPA1, PMP2, PNMA2, PNP, PPCS, PPEF1, PPHLN1, PPL, PPM1K, PPP1R17, PPP4R1, PRIMA1, PROCR, PRSS12, PSORS1C1, PSPH, PTEN, PTGS1, PTPRD, PTPRH, PTPRR, PXDN, PYGL, QNG1, RAB11FIP1, RAB29, RAB38, RAB6B, RAD50, RADIL, RARRES1, RASGEF1C, RASGRP3, REC8, RETREG1, RGL3, RGS17, RGS20, RGS5, RHBDF2, RHOBTB3, RHPN1, RIPK4, RNASEH1, RNF175, RP9, RRAD, RRP7A, RRS1, RTL5, RTN1, RTP4, S100A6, S100B, S1PR3, SALL1, SALL2, SCN11A, SCN1B, SCN5A, SDC2, SDK2, SELENBP1, SEMA3D, SEMA4G, SEMA6A, SERPINE2, SEZ6L, SFRP1, SGCD, SH3BGR, SHC4, SHISA2, SHOX2, SHROOM3, SIX3, SIX6, SKAP2, SLC15A2, SLC16A3, SLC26A2, SLC2A5, SLC38A1, SLC38A5, SLC46A1, SLC4A11, SLC4A4, SLCO1C1, SLCO2A1, SLITRK5, SMAGP, SMOC2, SNAP25, SNCAIP, SNX10, SNX22, SOD3, SORCS2, SORCS3, SORL1, SOX10, SOX3, SPAG4, SPARCL1, SPINK2, SPINT1, SPP1, SPRED1, SPTBN5, SQOR, SRGAP3, SRP9, SRPX, ST6GAL1, ST6GALNAC3, ST6GALNAC5, STAMBPL1, STC2, STEAP1, STEAP1B, STEAP2, STRA6, STX3, STXBP5L, SULF1, SULF2, SYNGR1, SYNM, SYT1, SYTL4, SYTL5, TAGLN, TAPBPL, TBC1D8, TCEAL2, TCF7, TCF7L2, TCIM, TECRL, TENM2, TES, TESC, TF, TFAP2A, TFCP2, TGFA, TGM2, THBS2, THY1, TM4SF1, TMCO4, TMEM100, TMEM132D, TMEM176B, TMEM255A, TMEM38A, TMEM71, TMSB15A, TNC, TNFAIP2, TNFAIP3, TNFAIP6, TNFRSF14, TNFSF4, TNNC2, TNNI1, TNNI2, TOX, TPM1, TPMT, TRAF1, TRAM1L1, TRIB2, TRIB3, TRIM14, TRIM47, TRIM48, TRPM8, TSHZ3, TSLP, TSPAN13, TSPAN7, TSPAN9, TSTD1, TTF2, TTN, TTYH1, TUBA4A, TUBB4A, TUSC3, UGT8, UNC80, VAX1, VCAM1, VIPR1, VIPR2, VIT, VSNL1, XYLT1, ZEB1, ZIC2, ZIC3, ZIC4, ZIC5, ZNF281, ZNF423, ZNF454, ZNF536, ZNF710, ZNF714, ZNF747
